Paper: PMC11805374
Source: Rummagene, which extracts columns of genes from supplementary tables. Genes are given as human symbols even where the study used another organism, and not in the table's order.

Column: pone.0315171.s005.xlsx-A_RPPA_targets-Unnamed_1
Genes (49): PTEN CCND1 STAT5A RET RELA ERBB3 MET PLCG1 RAF1 PDGFRA SHC1 SRC CREB1 BRAF CCNB1 RPS6KA1 ERBB2 MAPK14 MDM2 PRKAA1 MAPK8 PLA2G4A CFL1 PRKCA MTOR PARP1 PXN PTK2 RPS6KB1 IRS1 MAP1LC3B FOXO1 KIT RPS6 ELK1 KDR MST1R CASP3 EGFR STAT3 TP53 ESR1 RASGRF1 BCL2 ALK PRKAB1 SGK1 PDGFRB MGMT

Column: pone.0315171.s006.xlsx-E_Rx_DEG_lists_intersect-Unnamed_1
Genes (196): DLGAP5 H3C10 MX1 MARCHF11 H3C8 PPP1R1B LYNX1 H2BC14 OASL H2BC11 TOP2A CIP2A STC2 PLK1 TACC3 SLC52A1 H3C12 MGP TRIM69 H2BC18 PRC1 IP6K3 SMIM10L2A ANK1 BARHL2 GALNT5 CCN4 CCNB1 MVD GTSE1 PIF1 H3C7 H2AC13 NKD1 BUB1B SPATA18 DGKA ASPM TROAP NR4A1 KIF20A SGO2 NEK2 PBK HMGB2 MKI67 RRM2B AQP4 KISS1R WNT7A PROCR TMSB15A OAS2 SRGAP3 KIF18B FGFBP3 CARNS1 APOE KIF23 IGFBP7 SLC16A9 FDXR APLP1 ITPR1 MR1 TRIM22 COL7A1 RRM2 H2AC12 FBXO43 BBC3 BDNF ANGPTL4 H1-5 ATP1A2 H1-1 KIAA1217 MELK FLRT3 SLCO4A1 H2AC4 ERFE TNFRSF10C SLC32A1 BIRC5 FOXI3 CDKN1A C12orf60 TMEM80 H1-3 NR5A1 CCNB2 HMGCS1 INPP5D PLK3 NUF2 ESCO2 IQGAP3 CDC20 GDNF FBLN1 KIF2C GDF15 ACHE GFAP GAS2L3 HFM1 DNAI3 KIF15 DEPDC1 H4C13 EMILIN2 NECTIN4 FST PRMT8 PLCH2 SCG3 H2AC16 PRUNE2 NCAPH H3C13 EPS8L2 KITLG EZH2 ACAT2 H3C14 GAS6 SMAD6 ABCA12 OTOGL AURKB KIF14 FOXM1 H3C11 RGS2 OR5C1 CEP55 POLE2 SAPCD2 ACER2 PIMREG H4C8 CKAP2L TTK PDGFC HKDC1 HJURP COL23A1 PLA2G3 ESPL1 PLCG2 KIFC1 HHIP SFXN2 BUB1 UBE2C TP53I3 KIF1A TPX2 CDCA2 CPE DHCR24 CEP72 ARHGAP11A KIF11 CREG2 NEURL1 AURKA SERPINE1 ABCA1 SULF2 H2AC21 H2BC3 HMMR H2AC14 PTTG1 CENPI ACSL6 NTN1 TM4SF1 CDCA8 H2BC17 MUC19 F11R H2BC5 CCNA2 CHRNA5 SLC18A1 NUSAP1 RSAD2 ATP6V1B1 CENPE IFI6 SGO1 IGFBP3 KNL1

Column: pone.0315171.s007.xlsx-S3_Table-Supplementary_Table_3_Interferon_signaling_correlation_group_in_glioblastoma_TCGA
Genes (97): XAF1 PARP14 LGALS9 IDO1 CXCL10 IFI27 STAT1 SAMD9 BST2 PARP9 LGALS3BP LAP3 TRIM21 APOL3 HLA-F HLA-C PSMB8 IFIT2 RIGI BTN3A1 PDCD1LG2 ETV7 ISG15 PSME1 PLSCR1 HERC5 IRF2 GBP4 GBP1 DTX3L APOBEC3H UBE2L6 UBA7 IFIT3 HLA-B CARD16 IFI6 SP110 USP18 RTP4 IRF9 DDX60 PSME2 HLA-E SP100 IFITM1 APOL6 SP140 IFI44 OASL OAS3 OAS1 IFI35 STAP1 NMI BATF2 CMPK2 PARP12 MX1 IFIH1 PSMB9 HERC6 TRIM34 TLR3 ZBP1 DDX60L TAP1 CIMAP1B PLAAT4 PARP10 GBP5 CASP1 DHX58 GCH1 GIMAP2 APOL1 SIGLEC1 SHFL EPSTI1 UNC93B1 SAMD9L B2M MX2 BTN3A3 OAS2 IRF7 ACSL5 TNFSF10 CD48 APOBEC3G RSAD2 HSH2D TAP2 IFIT1 IFI44L TRIM22 CXCL11

Column: pone.0315171.s008.xlsx-A_HF2303_DMP_CSC_vs_SDC-Unnamed_15
Genes (588): CIMAP1D PLA2G4D UBE2Q1 FAM171A2 RAB40B RARG ACSL1 NKX6-2 PRKCE PLD6 FBLIM1 NANOS1 COL5A2 BCS1L SAMD10 SLC26A9 CDK5RAP1 GPR6 OSR1 SOCS3 HPDL PHETA1 ELAVL3 CARMIL1 CTNNA2 SLC9A3 TMEM127 ALDH3B2 GNAS RAB11FIP3 MGA NR1I2 ONECUT3 KNDC1 ALS2CL CDC42BPB IREB2 BDKRB2 CABP1 TBC1D20 DAPL1 IRX4 MCOLN1 SH3GL3 MFSD2B IRX3 COL6A6 MAGI1 ZNF385A ACBD4 EXOC3L2 CYBA SEMA5A SORCS3 SLC5A9 BMP7 ADRA1A GJC1 ZFPM1 TACC1 ATXN7L1 ANGPTL7 GPRC5C HIVEP3 SPRN FRMD5 RBM42 CXCL12 H2BC26 GJA5 TMEM240 AJAP1 CUL4A POLG CXCR4 DPP4 KRT17 DYSF MCF2L PIEZO1 ODC1 FZD6 ALOX12B SYCE2 LOXL4 ZNF365 BLOC1S4 FLT4 GPR75 PHLDA2 EVX1 PAX9 MEGF6 GATA5 PIK3AP1 SUFU AP5S1 UBR4 CUTA SLC5A6 AGAP1 AHRR UCN2 LYZ RABEP2 CDH22 SLC35F1 RPRD1B GPR20 USP2 ARSG PTPN14 CREB3L1 SNX6 CAMSAP3 EEF1AKMT1 PRDM15 DMXL1 HERC3 ARHGAP20 BCL9L NPR1 MRPL23 BEND4 MCTP1 MCU ESR1 DHX35 CD74 KCNQ2 TRAPPC5 RPL3 COL23A1 SERPINB1 ZC3H7B ADAMTS16 PEAK3 NKAIN1 TSSK3 GFAP TPPP3 GET4 UVRAG PDE6B SMIM43 FSTL4 ANO1 WNT3 SPDYC PICALM VAC14 CD47 IQCE NSG1 DNAJA4 TLCD4 FOXI1 P2RX5 DHRS3 UBE3C LRP5 XKR8 KCTD21 TIE1 NEK10 FHOD1 HTR1B ARHGAP1 CHST12 ARHGAP45 SPATA2L POC1A SAR1B MACROD1 ECT2L SH2B3 ARHGEF10L NEK6 KL FKBP10 ABR EPHX3 HSPB1 SDC3 KCNK5 COL7A1 NBEAL2 PEMT CHD9 SDHAF1 LBX2 PHOX2A SKI SLCO6A1 ASB13 DFFB FMN2 MAD2L1BP GRHL1 KIT RIMS3 CELF4 TMEM108 CALHM2 RPTOR ST3GAL1 DLGAP2 CRH PRDM16 NAV2 GFRA2 HSPG2 CIB3 ADAMTS12 ASB4 KCNJ12 TLX3 TSKU MMP21 LRRC71 LGR6 MTFR1L ARAP1 RAB3A PPFIA2 ECHDC3 CFAP141 ZNF280B TMC4 E2F1 EIF4H VDAC1 MAPKAPK2 TRIM8 TFDP1 RFTN1 CCDC33 PPP1R18 MTARC2 RUNX2 DIP2C FBLN1 ATAD3C NSUN5 KRT5 RAP1GAP2 SOFU1 DUSP5 ANGPT2 CBFA2T3 PAX6 TAGLN TRPC3 CDIP1 RARRES1 WNT5A FAAH PRAME VENTX PPP1R7 C1orf159 C3orf18 MAP3K8 PI4KA MVB12B IQSEC3 CTHRC1 TRAPPC9 HMX3 HIC1 SMARCD3 KPNA3 BLTP2 PPP3R1 KIAA0930 DGKZ EOGT TEC BMI1 NKD2 SDCBP ASPSCR1 SCNM1 SOX5 GHSR ECSIT ISLR2 HTR2A GADD45B CTDSP2 MOG HLA-DMA B3GNT3 MYT1 EML3 KDM5A MSI2 OSR2 AP5Z1 SYN2 ADGRA1 CLBA1 AGRN HEG1 ZMYM4 PAX4 AKR7A3 RIPK4 HCN1 ACE H1-5 ATRNL1 ARHGEF10 SLC7A5 FBXO17 PLCD1 GBE1 WFDC1 CHLSN AGMAT MYH10 H2AX CRACR2A WNT6 ULBP1 SLC35G2 HOXC4 COL9A3 SLC22A6 ZC2HC1B NCR3 ZNF646 TBC1D16 NLE1 IMPDH1 JPH3 TTLL4 CCDC172 EEF1A2 DTX4 CHRNA5 PIGZ CYP4F22 RAB42 H2AZ2 PDCD6 EFCAB9 NID2 EXOC6B GPT KCND3 UBA52 NEU1 TBX4 TUBA4B TSPAN33 NCOR2 RNF208 R3HCC1L NCF4 PDE4D OXGR1 NAV1 PTPRT USP49 POU4F1 PRR12 SSTR2 LTBP3 NANP CNKSR1 DNMT3A FLII TXLNA EVC2 MYLK2 PAQR6 CBLN3 ESR2 SORBS3 RFLNB SPSB1 ARL16 FCHO2 C1orf115 PCNT SYT11 LRPAP1 DHDDS JMJD1C SLC46A1 NOTCH4 RGL1 TNFAIP3 RET EIF4G1 TSPAN9 TASOR TNXB TEAD3 TRPV3 CDK5R1 NAXD PAX5 LTK TNFRSF8 ADGRL2 UPP1 CRKL CALML6 LRRC37A3 FOXQ1 HECA MMP9 ABCA9 ITGA5 RFX8 GYPC RBBP8NL EMC6 FAM171B ADIPOQ TGFBR2 ALDH4A1 AFF3 COASY SLC25A29 SAMD14 TSC22D4 VPS52 P4HA3 RASGEF1A LINGO1 FA2H SIX5 FAM222A EGFR IL17D SNUPN ABLIM2 KCNH1 PROKR1 ERC2 RGL3 STARD3 LPAR3 SNRNP200 TTC7B EIF4EBP3 GALNT15 ATP10A HHIPL1 DENND1A ADM2 GLYR1 CD164L2 CDNF ARID1B ALX4 IL6 ADARB2 STC2 PTGFRN PKIG ENPP1 C1QTNF12 CALCOCO2 CILP TBX2 SPON1 PRRT1 NUMA1 LRRC14B MGMT PDIA5 GRK1 RNF103 UBB CNBP ABHD8 SFI1 ZNF503 SLC26A4 CUL5 OPA3 FASTK ZNF777 CRISPLD2 PPP2R5B CHST15 KIF16B ANKRD53 RUFY1 NFATC1 ANKMY1 RAB40C TP53I13 FNDC3B MYO15A RPS15 DOCK6 ZMYND15 P2RX2 CALHM3 SORBS2 ZCCHC3 FHIT HAS3 KIFC1 RAI1 GALNT9 HOXC12 MYL11 ESRRG KCNQ1 PRRC2A SYNPO GOLGA8B GTF3C5 PARM1 RAB11FIP4 TULP1 PCSK6 TPCN1 ITGA11 TENM2 ZNF256 GRAMD2B GLI2 ESAM PTPRN2 VARS1 ARHGDIA PRKCZ ICMT PFKL F12 LCP2 BCL2L1 ANO7 ZNF581 FBXW7 TMEM11 HLA-DQB1 EVPL MAML2 ABLIM1 HLA-A ATXN7 CLEC17A RADIL UBXN10 CACNB1 KIF26A ULK1 NTHL1 KRT37 CYB561 KRT75 PSMB6 PLEC ASAP1 SULT2B1 CARD11 SEMA3B NEURL1 HSPB6 MRPL21 DDX20 BEND7 ALDH16A1 ATP1B3 NELFE HS3ST1 ANKRD34A SMDT1 DNAJC7 ZP2 AKAP6 PKP3 IL26 H1-1 TET3 TRPC7 TRIM27 ZNF683 TSPOAP1 HK1

Column: pone.0315171.s008.xlsx-C_HF2303_HF2927_intersects-Unnamed_4
Genes (1352): ICAM5 CTXN2 CRH MYCBPAP TRANK1 TBC1D16 RASA3 GABBR1 NIPAL4 RNF208 TMEM92 DHRS3 KCTD16 CACNB2 PRAME GSAP NFATC4 CEP41 MUTYH C1QTNF2 RNF103 SBF1 PACC1 FAM222A ELAPOR1 EIF4EBP3 DNAJA4 ATRN DDX25 XKR6 MAD2L2 PAQR9 CHLSN DCXR PUF60 CDKL2 ANK1 PHLDB3 MIB2 HLA-DQB1 INPP5A ADM2 CFAP65 CERS5 UBE2M NAPRT FGF9 VPS52 ECHS1 CECR2 RAE1 TRIM65 VDAC1 PXDC1 NSUN5 TMEM200B ZNF672 TMEM63B GP1BA PRKCE FBXL14 PIGQ FLOT1 TTC7A SLIT1 NRF1 ACSL1 CFAP100 MED24 SH3GL3 TADA2B AHDC1 CLEC3B RNF157 HIF3A CPA5 ESAM HOMER3 UMODL1 UBTD1 CLDN10 STARD9 ATP2C2 SPEF1 FAIM2 SLC22A16 KIF25 PLCD1 SCNM1 NADK ZNF557 MISO1 OPLAH APP ZNF586 GSE1 P2RX5 BCL9L FIS1 KRT1 TMEM163 MAP3K8 AHRR FAM217B LOXL4 NANOS1 LAMB1 BAHD1 DMXL1 MGA PRKCG ATG9B WDR1 ADGRB1 CACNA1C FMNL2 SEMA3B GEMIN5 SLC5A10 MRPL12 MRGPRF LHX4 STMN1 VGLL2 BDKRB2 LIN7B RUNX2 CHSY3 NPR1 HORMAD2 NUP58 VSIG8 CD34 MARVELD1 NUP54 RASGRP2 SLC43A3 SMYD2 DNAJB8 SMIM43 ABLIM3 GRID1 SNUPN PRKAG2 VWCE TRIM26 DIP2C RTN1 ACBD4 CXCL12 KY PLEKHG4 HLA-DOB NEDD4 NOTCH1 ZNF777 GRM8 SERPINE2 TBCD H1-0 DUSP7 HTR5A ERICH5 HLA-DMA SSPN IL4R ME3 GJC1 GPR61 MEX3C HSPG2 GINS2 RERE MTA1 CLEC16A CCDC88A MYL11 PHETA1 TSKU RHOU TMEM176A JAG2 SH3BP4 MAPK8IP3 ADARB2 FOXJ2 ZFP3 ARL5C SQSTM1 ZFHX3 EGR2 SPRED1 AP1G2 INSM1 RTBDN TMEM97 SLC12A4 THSD4 MEOX2 AP5Z1 ZNF311 YBX3 TSPAN9 C6orf141 AMN PTPRU CREB3L1 PRRT1 CELF2 EBF3 TXNDC16 FAM120A PDP2 MYO18A TMEM232 PIANP RADIL SIM2 SLC35G2 DLL1 EHD4 PLD2 PLA2G2D PINK1 MUC4 ARHGAP45 A4GALT TFDP1 MYH7 NAXD SYNCRIP ABHD17C EEIG2 FOXK2 AFAP1L1 PLTP NSD2 H1-1 PPT2 BMP7 RPTOR SLC9A3 HSF1 PIK3AP1 MEGF11 KCNIP1 RASGEF1A NME3 COL11A2 INSR ZC3H12D HABP2 H4C1 GSC2 CPAMD8 SPINT1 AGMAT GLI2 POLR2A ARHGAP29 CPPED1 DMTF1 ACAA1 MEX3D GTF2I GRIN2B TMPRSS3 JUNB BLOC1S4 RCC2 RASSF4 CCDC57 SLC25A1 GADD45B TUBGCP6 PPARG FCHO2 DGAT2 TECTB MDK LRRC37A3 ISM2 STK39 NUDT7 AUH BTN1A1 EMX2 PLEKHA7 FNDC3B FLT4 WSCD1 KLHL29 MEPCE ADSS1 ADAMTS16 SLC6A4 PRDM15 SFI1 GPR12 RGS20 CEMIP ARID3A SDR9C7 RPS21 NAV2 SERPINB1 SACK1H CAPN1 KHDC4 MAMSTR ITPKB ARSG PRDM8 ANXA2R LTBP4 DLEU7 IGFBP7 ENGASE RPL3 SH3BGRL2 CYSTM1 PWWP2B FRMD4B GAK MAP4K5 LRFN2 TWF2 GABRB2 WFDC1 DTX4 TRPC4 TRPV3 HOXD8 PRPH TYMP PRKCB KCNQ1 CRIP2 ULK1 DUSP1 RHOBTB2 MAST4 HOXA5 CALCB GDF15 ARHGEF10 ZKSCAN7 RBM39 XAB2 TAFA1 ADAMTS12 MAD1L1 EFNB2 TRIM27 AGAP1 PRRC2B COASY LYSET DPP4 SDCBP POU2F1 NOLC1 KIAA1549L ZNF385A AGAP3 ELOVL2 LPCAT2 FEZ1 USH1C ERC2 SLC48A1 ECE1 ALPK1 CSF2RB ANKMY1 PARD3 LGR6 NFKBID SP6 SIGIRR PTF1A HAS3 ECE2 AFDN ZNF296 GDF7 ZNF232 RARG MYH10 UVRAG RCCD1 SLC46A1 TCF7 RAB3B TNK2 NXPH1 AFAP1L2 CRELD2 KCNH1 EXD3 ZIC5 WSCD2 TAS1R3 TULP1 SCN5A PPM1H OPN4 SFSWAP LOXL1 PTPRT MEDAG OR4D1 TMEM119 DNAH1 GFAP OSR2 ROBO2 HSPB6 TF POU4F1 CACNA1G SYNPO TSBP1 HS3ST1 TXLNA VPS37B KIF26A MCMDC2 SPSB3 AGO2 HLA-DRB5 BDH1 DUSP5 STRA8 ZFPM1 XKR8 CCDC33 ARHGAP10 FGF3 TMC6 TEX29 MCM3 ABR ABLIM2 CARMIL1 EOGT FHOD1 MAN2A2 RBFOX1 NHSL3 MACROD1 ABHD16A SETD1A SLC22A23 NPW AJAP1 LTC4S LAIR1 PFKFB3 STAP2 B3GNT3 FOXC2 SOST EHBP1L1 HOXC4 CORO1B CBR1 FAM171B GFOD1 KCNH4 KEAP1 ANTXR2 FZD7 ATP2A1 SLC25A39 CBLC H2BC26 F12 ZC3H3 IDUA EPN3 DARS1 CHD9 KREMEN1 CNPY3 ICMT ULK2 KL BCR ZNF688 HAUS3 NPM2 NANP ABTB3 RUFY1 GRM2 SAMD14 ZBTB12 TBX4 RANBP3 ANKRD34A HSPB1 GNA12 WNT2B CACNA2D4 CHGA CENPV MAN2A1 SYCN HYLS1 NEUROG1 E2F1 HMX2 HSD17B12 HECTD2 DNMT3A GRAMD2A C1QL4 H1-10 TACC2 MYO7A S1PR4 SYTL1 ZNF805 FAM20C MED31 BAG6 ACTG1 IL26 GIPR SLC6A19 EZH2 SOX21 PAX1 SLIT3 CR1 B4GALT7 PIEZO1 ABCA1 NAA40 INSYN2A DPF2 MIER1 ATP11A GALNT16 FASTK SPON1 EML3 TGFBR2 FGF8 UXS1 GPSM1 ATL3 LBX2 TTC7B SSBP3 PPFIA2 ZSCAN18 DRG2 CHAD TTLL8 ACACB GUCY2D NKAIN3 TRIM29 TRPM2 SRRM3 H2AX PLA2R1 HNRNPF PRDM2 C1QTNF12 STK10 USP13 VENTX NFATC1 USP3 TUBB2B CDK18 CALY TESK2 SCNN1A TAFA4 HSPA2 HIC1 ASIC4 FBLN2 ACOX3 HLCS ARIH1 FLOT2 DDX59 ST6GALNAC3 DLAT ZACN EHD2 AKAP19 CALML6 LDLRAD2 MIDN HCN1 DNAAF5 RAP1GAP INS-IGF2 PRDM16 LRRC8E HPCA CCDC74B MAGI1 POC1B ADAMTS8 TMEM102 COQ8A NKX2-1 PDCD1LG2 SYN2 FAAH HTR6 JAKMIP1 EBF2 SSTR2 CXXC5 PAMR1 NR2F2 VAC14 FILIP1 SPOCK1 ZNF276 ESPN AMZ1 FAM91A1 C8orf74 MAL C1orf122 SYTL3 NLK DUOX1 ITGAE CXCR4 GTF3C5 ATP10A TAGLN ZNF423 CUX1 TENT5B COX4I2 CREB3L4 IFNGR2 GPR107 LOXL3 PUSL1 ACAP3 SORBS2 AP5S1 LCP2 RXRG CAMSAP2 TMEM11 IP6K3 EXOC6B RXFP3 DIRAS3 RAI1 UBA52 ESRRG MCF2L ANGPT2 IAH1 DHDDS BRSK2 ZDHHC24 ING5 EGFR TBX3 GPSM3 MOV10L1 RSPO1 RET GNB1L GPBAR1 DBX2 NUTF2 PRDM1 ABO GML GAL3ST3 ACP5 ASCL4 TSC22D4 USP43 UPP1 TRAPPC9 GALNT9 TUBA4B PAX6 PICK1 FAM169A DSTYK CFD DPYD ADPRH MRPL21 ADAM15 RP1L1 PCDHB2 CATSPER1 ESR2 ZNF264 CCDC87 ALDH3A1 FBRSL1 NKTR TMED7-TICAM2 UBB BCS1L ATF6B EDN2 SPSB4 AKR7A3 TNFRSF1B TEC GPRC5C MARVELD2 UCK1 SKOR1 UBALD2 MROH6 ADAM11 WDR91 RAB3A MRPL23 LEF1 STRIP2 NOTCH4 C1QL3 NR4A3 LRRC24 CRACD ANXA7 TTLL4 TMEM220 CCNP WNT1 RRAGD B3GALNT1 LRRK1 EIPR1 WNT5A PDCD1 CSRP1 CCNI AZI2 SOX5 PSMD5 TRAM1 ZNF385D CLIP4 PDXK PPP3R1 ZC3H12C SLC7A1 FSTL4 GLT6D1 ERGIC1 CST9 SETD9 SLC6A17 BEND7 CPSF4 TEX14 COL23A1 RBM4 MSX1 KLF16 HOXC8 GTF3C1 ZMYND15 NAV1 RIPK3 RAMP3 PITPNM2 CABP1 MKX JCAD FOXQ1 FKBP11 IL17D TMBIM1 PIK3CA POLR1G CPLX1 ZNF280B MYOZ3 CFAP299 HS3ST4 RSPH14 BTBD19 SDC3 ZMIZ2 CORIN NMRAL1 ZDBF2 PHLDA2 IGF1R SEMA4A ZNF740 HSPA1L ZNF503 SMAD3 GABRD SNTG2 HHAT BARD1 MAP3K4 SCOC THBS4 GOLGA8B DOCK2 TRIM36 PLA2G2C ANKRD12 DNAH11 SLC9B1 NRXN2 VPS9D1 ROBO1 IGF2BP1 PRRX1 CA3 ADAMTSL2 STC2 OPALIN ABCA4 ALS2CL ECHDC3 PCDHB8 KCNK5 LCOR ENO1 DNMT3L DNAH17 KCNQ4 MFSD2B PRRX2 ZC2HC1B SDK1 TRIM47 SORCS2 ARHGAP26 MAPT ACKR1 PNLDC1 KCNA4 TMEM132C MTSS1 COPS6 MUC1 FAS HAPLN4 THBS1 SHANK2 ANKLE2 OOEP ECRG4 MMP17 AARD CTBP2 MT1A MNX1 MYT1L TRH GLYR1 EVX1 MCTP1 OGFOD3 ADCYAP1 SMAD7 EEPD1 NEK10 TMEM185B ST3GAL4 SPATC1 PAPSS2 FRMD5 SLC25A29 GOLPH3 DLGAP1 BAHCC1 GPX7 PDCD2L GALNT5 CLMP MAGI2 PXDN PRICKLE2 DLX5 MAST1 GRHL1 COL5A2 CCDC154 TBR1 HRH2 ATG4B CARTPT ZNF581 TESMIN TSPYL5 SPTBN5 POU2AF2 RPLP2 HPDL OLIG2 UBE2I ZNF334 DHH ANKRD33B GAD1 ARTN NXN FRAS1 AKR7L HOXA4 LDHB CHST13 RABEP1 UAP1 BMPER FGF11 SHANK3 PRKACB LAMA5 ALPK3 EVC2 SRGAP1 FBXL18 ZNF710 ETS2 PDE4D ACHE NEUROG2 RCVRN SMARCD3 GLI3 TBX1 CLYBL CITED4 FBXL16 NR2E3 BMP8B TPSD1 HLA-A DMRTA2 LFNG UCN2 BBC3 ESRRA NKAIN1 ATXN7L1 PHF21B HMGCLL1 ITGA11 B3GNT7 TFAP2B FAM135B ITIH5 SDHAF1 RCSD1 CTF1 EPHB3 KCNQ3 GCNT2 COL6A6 PBX2 RAB37 SCARB1 C1R TRAF3IP2 SLC11A2 C3orf18 CPNE7 ASPSCR1 KIAA0930 SUN1 CTHRC1 CRACR2A RAB42 STIM1 TXN USP6NL RTKN ALX4 GSDMD RBP1 DCTN1 ANO1 COL6A2 LRRC47 HCK HES4 FRMD4A TAGAP EXOC2 GYPC CTTN TP53I13 ADAP1 PLEKHM3 CRMP1 TAFA2 BCL11A TMEM64 RASAL1 LTA MAML2 EPHB1 XPO4 ALK PACS2 PDCD6 ZNF256 MEGF10 ZC3H7B FGGY ZFP36L2 PSMB9 TRIM17 CFAP276 SLC37A1 RPP25 BLTP2 KCNJ12 SLC13A5 SH3TC2 SCRN1 LMBRD2 ULK3 PLPPR4 VWC2 ECT2L CDKN3 SSH1 TMEM245 SLC2A1 AOX1 POLG TNFRSF10B FBXW7 QTGAL DLGAP2 PDX1 CIDEA ARK2N ESR1 GRB7 SMAD6 TMEM132B CIMAP1D GNG12 PCSK6 ANKRD13A TGM2 PKIG ENTREP2 ATF7 SORBS3 ZYG11A STRA6 S100A9 TNFRSF10A COL9A3 ATP5MC3 PAQR6 CHD7 PKP3 ZNF141 SSMEM1 IRX4 HTR1B PLA2G4D ZBTB16 RGS3 TENM2 SPRN PARP14 FAM171A2 SCARB2 KCNMB3 VSTM5 ELMOD1 COL7A1 GET4 FBXO17 OBSL1 LTB FEM1B SLC38A10 CATSPERE USP2 PAX2 KCNQ5 SMIM8 SPNS2 GPR83 NUP153 FBXO39 MAFK ZNF487 NTF3 KLC2 INO80E STK32C DCST1 AK8 RNF144A RFX8 TMEM240 ZFYVE21 DERL3 ZMYM4 SLC32A1 FCN1 TCAIM DDN PFKL SNORC ZNF747 TEX2 VARS2 PLCB4 PGS1 ABHD8 HDHD5 PHACTR3 GNB3 CABP4 TRPM4 NFIX HLA-DQB2 PPFIA1 FLYWCH1 CACNA2D3 ZCCHC3 MDFI LRRC74A CDKN2C CCN2 AKAP6 SC5D COXFA4L3 TNFAIP3 DENND1A INAFM1 NTHL1 DNAI2 RFWD3 NDUFC2 PLD6 ELAVL3 GFRA2 MTUS2 PLEK2 FBXL6 TIGD1 BTBD9 TMEM216 CTDSP2 CWC27 CCND1 PCBP2 CFAP74 MAF KIF5C SLC27A1 NKX6-2 USP31 PHOX2A DNAJC22 BAIAP2 RBM24 ZNF70 GRIN2A NFKBIZ ATG16L2 GTPBP1 LRRC14B IRX3 ZFTA MLXIPL KLHDC7A UFD1 FOS WNT3 NOP56 VAMP2 CD164L2 IGFN1 CDH1 DDX17 ATXN2 GNG7 LMX1A LRP5 PELI2 KCNK17 ADGRA2 ST8SIA6 SYNDIG1L OTP RASSF1 MPV17L SEC31B CALHM2 DAW1 ATP6V0D1 STK17B ARL9 ADAM19 ARHGAP24 PTPRN2 HMOX2 HHATL NEK6 IRF3 SLC39A11 SKI MSMO1 HSD17B14 RGL3 MUC6 TDRP HOATZ ZFR2 CYP26A1 KCND2 SLC38A1 TNF TRIM31 C1orf115 ADRA1A GALNT3 TPCN1 CYBA EEF1AKMT1 ARRDC1 BMP2 CD47 ACAP2 GRM1 PTPRE OVOL1 ZC3HC1 P2RX4 NR1I2 SLC12A7 CDKN1C HSF4 NR2E1 RARRES1 DFFB MZT2A OPRK1 NR2F6 EIF4H CFAP141 RASEF TMEM108 GRAMD2B SPATA2L GPR75 FBXO32 CAMTA1 PITX1 GALNT14 NCOR2 DYSF UBR3 MUC5B ATP5MF FBLL1 GRK6 ASIC2 TLR5 PIK3CG IRS1 COL19A1 TSSK3 TBC1D22A WNT10B HOXA3 SYCE2 NELFE TTBK1 PKNOX2 GPR176 GRK1 AUTS2 RNF126 KIRREL3 ONECUT3 ANAPC15 CYB561 CPQ CNGA3 PGLYRP4 ANKRD53 TSPAN14 MMP9 PDLIM7 EMP3 PRDM6 CACNG7 KIF13A KCNT1 PIGV EPHA8 TRIO ACTN2 HDLBP SLC5A6 S100A8 TNXB MICAL1 ACER3 SPI1 CDSN CPA2 RGS6 CDK5R1 DGKZ KCNQ2 SGK1 PLPPR5 AMDHD2 HERC1 CACNA1H TOX3 GJB3 LY6G5C ZC3HAV1L TRPC3 ELK3 ZAP70 OSR1 DNPH1 CARD11 PIP4K2C ZNF280D HYI CUL4A CAPNS1 PEAK3 SOX8

Column: pone.0315171.s008.xlsx-D_HF2303_DMP_tss_cgi__DEG-Supplementary_Table_3D_DMP_mapped_to_genes_vs_DEGs_overlap_for_HF2303; pone.0315171.s008.xlsx-D_HF2303_DMP_tss_cgi__DEG-Unnamed_4
Genes (27): ZNF503 ARL16 CXCR4 TACC1 GPR75 TGFBR2 SEMA5A DHRS3 ADRA1A ARHGAP20 NEK6 SDCBP NKAIN1 ACSL1 SYNPO SMARCD3 LOXL4 SLC7A5 UPP1 LRP5 CYB561 AKAP6 LTBP3 SPON1 SERPINB1 NAV1 FZD6

Column: pone.0315171.s008.xlsx-E_HF2927_DMP_tss_cgi__DEG-Supplementary_Table_3E_DMP_mapped_to_genes_vs_DEGs_overlap_for_HF2927; pone.0315171.s008.xlsx-E_HF2927_DMP_tss_cgi__DEG-Unnamed_4
Genes (86): CXXC5 ILDR2 SNX10 ADCYAP1R1 IGF2BP3 NT5E UBASH3B VCAN FLRT3 LFNG SQLE PIRT ETV4 FASN SLIT1 NDRG1 C12orf60 CREM DCLK2 AQP1 HES6 DLL3 ENC1 SCD SMAD9 NPR1 LTBP3 OAF ANGPTL4 THBS1 SPOCK1 ADCY1 PRDX6 STARD4 HEY1 PPP1R3B DHH IGFBP7 APC2 SMOC1 STIM2 STC1 SLC1A5 NPPC SHF EEPD1 SPARCL1 RPS6KA2 OLIG1 DHCR24 ASS1 DHCR7 COL23A1 ADAM19 GPD1L CXCR4 C2CD4A SLC27A3 ATP1B1 ELOVL6 AKAP12 RHOU IGFBP3 CHPF ITGA6 C3AR1 LCAT ATP1B2 LRRTM4 BCAN NLK NCAM1 LGALS3 KCND3 ALDOC NCAN ARSJ SEMA6D RGMA KLHDC8A FGFBP3 FADS2 TNFRSF21 CDK18 EPAS1 RCAN2
